Paper: PMC8194351 (part 2 of 2)
Gene lists read by software from the paper's tables and supplementary files (Rummagene). Names were converted to human gene symbols, whatever the organism studied; row order is not kept.

Column: Table_2.XLSX-Sheet1-Unnamed_2
Genes (91): MMAB TXNDC15 KHK PSMA2 FIBP LAMC1 NDUFB4 TMEM192 EMC10 RPL31 FAU SRM RAB1A NDUFB8 FKBP10 MRPL24 CYP4F11 RPS19 MRPL21 KLHDC3 TMEM182 CNOT11 PSAT1 CCT8 SQLE EIF3K CALCOCO1 MYH10 TTC5 ATXN10 PDXK HSPA8 LGR4 PYCR2 MCM3 PSMB10 PA2G4 DDX41 PHKA1 NDUFA2 KRT86 PFDN1 ALG14 OXA1L SREBF2 PPP4C ABHD14B SORD SNRPD3 DNM2 TBCD FFAR4 SDSL ESYT1 SH3BGRL LMAN2L NDUFC2 KIAA0319L EMC1 BCL2L1 DCXR ATP13A1 SH3BGRL3 CREB3L2 MAPK14 HLTF TUFM DCAF13 REXO2 KLRG2 MRTO4 PTPRG TMX1 MED20 HNRNPUL2 SLITRK5 COQ5 CPT2 KLHL8 UQCRQ XRCC5 ZNHIT1 OGFOD1 LDHD CALU RPS24 AKR1B10 SELENBP1 CACNG4 COPE PCBD2

Column: Table_2.XLSX-Sheet1-Unnamed_3
Genes (323): RBM12 SLC17A9 ZBTB1 STYK1 MED21 CCDC137 DDIT4 HNRNPH2 TMEM107 NFKBID MITD1 CCDC50 BCL6B FERMT3 SLC9A7 FGF18 MYSM1 MTRF1L ADAMTSL4 PRKAA1 HNRNPA1L2 ZSCAN9 PLAGL2 CBL GRK7 ZNF501 SIMC1 LRIG2 RBM25 ZNF385C APPBP2 LPGAT1 TRMT10B ARFGEF2 MPP4 CDC27 FRS2 USP8 MAP4K3 PAWR TYW1B PRKAA2 ZBED8L TEKT3 GMFB LRRC37B LDHAL6A CLEC3B FBXO42 ZNF574 JUNB UBE2V2 TSPYL2 APOBEC3F HOXD1 H1-3 NKTR PPM1E GIMAP8 CGNL1 NRAS USP33 LRP6 KLHL12 UBR3 CA14 PELI1 LPA DCTN6 NOM1 GDF15 WDFY3 NAF1 CXCL16 SMURF2 RAB5A TNS1 IL17RA BCL10 GDAP2 PRPF18 ZNF691 CNTLN MTMR3 GPR83 TMEM156 THOC2 TUBB1 TRMT5 PPEF1 ZC3H7A RGL3 LRCH1 LIN37 SPMIP4 CCDC38 OSBP PER1 ATXN7L3 ZNF526 GABPB1 LYPD3 SLCO1B1 PSTPIP2 SLC38A4 POM121C ZIC5 C1D RFXAP TULP4 MTF2 EPHA2 ZFP2 HOXD11 RALGAPA1 FZD5 C2orf66 IFNAR2 MAGOH NAP1L2 LRRC25 RC3H2 SOCS6 SPPL3 ZNF266 MANBA GNRH1 RBM34 CRTC3 HMGXB3 IRF2BPL MSI1 NXF1 RIMKLB ABTB2 TICAM1 MGA HILPDA XPA CD58 MAP1LC3B2 FOXJ2 DCAF4L1 SIM2 RHEBL1 ZNF507 B3GNT5 PCF11 RNPC3 EIF3A PER2 HECA SERTAD1 KPNA6 SNCAIP LDHAL6B ZNF675 CAND2 MRPL44 ZNF227 SRRT APOL6 WDR35 FIGNL2 MSL1 PIP5K1A ARRDC3 TVP23B RAB24 DCUN1D5 VAMP2 FA2H NUP153 TMEM126A SPMIP5 ZNF146 MAP3K2 ADPRS PLEKHM3 CCDC85A ZNF510 RABGGTB NUDCD2 NR1D1 LGR5 TRAF6 BET1 FAM91A1 TRAPPC14 DNAH2 PGF ZNF512 LRCH2 EIF4A2 CARD9 CLCN2 MED9 KCMF1 EGR4 RASEF POLR2D ROR2 ZNF322 TMEM145 TMEM42 SNRPA TM2D3 TGDS ZNF443 IFNL3 ZNF234 PPP2R2D MIB1 VSX2 CNTD1 AKAP9 SMAD5 C16orf46 GRINA SBF2 RBM27 AMY2B ALDOB FOXC2 HARS2 ZNF169 DNAJB2 PALB2 KCTD11 SYCE3 HERC5 MRPS14 AVIL RBM44 TARDBP CDK17 DNAJA2 ZNF639 ZNF770 RELA DYNC2H1 BTAF1 TAF1L SCUBE2 EIF3M MFAP1 TMEM215 PPP1R3C WFDC2 HMGXB4 DNAJC8 PTGER3 KCTD5 CCNP CDC5L TBC1D15 RHOT1 GEM R3HDM2 NUDT17 ZC3H12A CACHD1 RBM22 TUG1 CCNT2 PLEKHA8 LUZP1 REL MEAF6 C18orf21 ZNF222 BMPER ZFP37 B3GNT2 ZMYM5 TIGD4 PPP1CC MAP4K5 KRAS RBM5 SAP130 ZNF484 ZBTB39 TTC24 PYROXD1 RBBP6 DNAJC27 IFNLR1 KIF5B NPC1L1 CA2 EDC3 ZSWIM7 SENP7 PPIG ADNP2 LGALSL OTUD1 DCTN5 KCNJ10 PDZD2 YEATS2 EPSTI1 EP300 KIF5A KCNJ2 HSPA4L AFF4 DENND5A FOXN2 SOS2 DDX47 GABARAPL2 RGN SLC6A4 NLK MSANTD4 CPSF6 CRYM CYP2B6 SLC41A1 TCERG1L SOS1

Column: Table_2.XLSX-Sheet1-Unnamed_4
Genes (288): BOD1 VCF2 PTRHD1 FLII STK11IP STK32B P2RX4 TMEM218 DGKA RASSF7 VPS8 PLXNA2 MTCH2 COPG2 VCPKMT KCTD17 LARP4B SWAP70 OR2W3 FAM153A MTRR ARHGAP35 SCIMP EIF3D CSNK2B TTYH2 RBL2 PRNP SIRT2 AKT1S1 KLHL36 KATNB1 DUSP22 COMMD10 ZFHX3 MAN2B1 TMED8 TOP3A FAM114A1 DPYD SYNGR2 CLPX SPG7 ZNF529 AGO2 PRPF18 SLC25A3 CCDC170 TAF5L PITPNM1 PPP3CB MAP3K4 ZDHHC7 AHCYL1 IMPA2 CPSF7 KIAA1143 MPDU1 CEP43 EVI5 SLC4A7 RBM3 RAB36 SLC27A1 CLK3 LRRC58 NUDT14 RAPH1 NBPF9 ARSG UTP18 PAGE2B ATG2B GALK1 TMEM70 ARHGEF40 PID1 SLC25A40 CSF2RA CD99L2 NBPF15 ZNF862 F2RL1 SH3PXD2B SLC7A6 NPHP3 MTMR1 AIF1 TIMM10B HTRA1 SEC61A2 CLEC10A LGALS3 POLR3E HGSNAT TMEM144 CDV3 APOBEC2 FGD6 TNFSF13 P4HA1 CD300E SUDS3 METRNL PLD2 FKBP9 DNAAF9 MEF2C DSC2 PCSK5 NUDT3 CORIN XYLT1 EPM2A IKBKB ZBTB14 SLC35E2B SLC12A9 GIMAP6 AMPD2 PDSS1 SLC25A13 HFE SUGT1 BLTP3B WDR13 TRUB1 TYK2 VPS36 LILRB2 ORMDL1 DMXL1 RGPD1 ZNF263 BPHL ATP9B DICER1 CTSH GRB2 ERF VSIG4 PGS1 KPNA1 TSPAN5 ALDH3A2 FASTK ANAPC2 ASGR1 CUL4A PI4K2A GLUD2 CTSO THBS3 XPO4 TTC12 APCDD1 NSUN4 DPH6 CHP1 RPS20 XRN2 SFT2D2 LPAR1 MAP3K14 TPK1 HOOK3 TAGLN C5orf24 UBE4B FOXO1 WDR74 SHPRH FAM168B LRPPRC ZNF33B HMOX1 FCN1 ANKRD10 TG QTGAL SMARCD3 CTNND1 ZNF689 DET1 GAPVD1 USP45 SYNJ2BP CPM KCNQ1 EIF2B4 HECTD1 STAT5B AHNAK PTDSS1 MYO7A SCPEP1 SOCS6 TAS2R20 NPEPPS ZDHHC3 CPNE2 HDAC3 SPRING1 HDAC1 SIK3 MAFB DCLRE1B CPNE1 SLC8B1 SEMA3C SIGLEC10 CTSK RNPEP XKR7 EEF1D NLRP1 PANK3 MS4A6A SACS GPR108 PPM1M SREK1 SNX30 TMTC1 FRMD8 SIAH1 PTPRE APRT TRIO SURF1 MTMR8 CLCN6 RHOT2 DSE MED14 RPS14 RPL11 SLC4A8 DENND6A DNAJC10 RMND5A FLOT2 ATP6V1C1 CYB561A3 CDC16 ACTR1B TTC9 CPVL HEATR3 ARRB2 GARRE1 CD302 FBL SMPD2 CHRAC1 IMPDH1 KLF11 FAM135A PTPN13 ANXA5 COG5 MGST1 SETD7 METTL17 BBS7 EIF2B5 NAAA CENPB ARFGEF2 TRIM36 EPS8 NT5DC1 GALNT1 UBTD2 MALT1 BRI3BP GSTK1 GIMAP8 ACSS2 PDK4 FAABTP CLOCK SUCLG2 ZDHHC21 MAP10 GPRIN3 MARCO EZH1

Column: Table_2.XLSX-Sheet1-Unnamed_5
Genes (67): KCNK7 IFITM3 OAS2 MCM2 ZNF684 OTOF TK1 IFIT3 PHF11 EGFL7 MUSTN1 IFI6 KCNN3 BTN3A2 NT5C3A MYBL2 GTSE1 HERC6 TOX CCNE1 SERPING1 KRT79 PCP2 GBP6 TRIM22 CDC45 LY6E IFI35 SAMD9L PDZD2 OASL BTN3A3 IFITM1 APOL6 BAK1 NDC80 IFIH1 KLHDC7B GBP1 SYNJ2 WDR62 GALM ITM2C SLCO4A1 EIF2AK2 ZWINT TICRR TROAP CCND2 PTX3 BTN3A1 TMEM229B IFI27 MANF ISG15 FEN1 GBP3 FOXM1 PTTG1 DUSP5 TYMS SLAMF7 AGPAT1 ZBTB32 LIF TPX2 HERC5

Column: Table_2.XLSX-Sheet1-Unnamed_6
Genes (809): MSMO1 UBAP2L ENOPH1 UGT2B4 CHRNB4 ADAT1 PYCR1 TMSB10 ZDHHC7 UCK2 MATN2 ARHGDIA SLC49A4 ALDH3A2 VAC14 SSNA1 SYAP1 TRIM28 CD99L2 PPM1M IDE CTSA SEMA3E TSLIG3A LRP5 GGT1 RPL32 SLC25A5 PRSS23 CTPS2 DOCK8 ABCB10 PDCD6 TMEM144 STEAP3 HENMT1 DSC2 CLPTM1L LSS PSEN1 S100A6 UNG CD46 CYBA MYO5B CKS1B WNT7B LMF2 PIGX SERPINH1 ENTPD5 PLD2 SLC25A23 BMP1 RNASEH2A HHAT ARHGEF17 MPDZ BBS2 RFFL PGK1 CTDSPL SLC43A2 PLXNA2 FOCAD PEX11G ERAP1 RRP36 NINJ1 GYG2 MYO6 EPHX1 JTB ORAI1 COL21A1 NDUFB5 TLCD4 CST1 TACC3 TMEM129 RPS20 DNAJC5 TLE6 CTSC MSRB3 MPG RBKS CD24 ITGA6 RFC5 SDF2 MPND TMEM123 COPG2 SGCB ANXA6 EIF2AK1 HSPD1 ARHGDIB CD276 AP4M1 DKK1 AHNAK2 SFN STMN1 MST1R TIRAP FLAD1 BCAS1 CST2 IL18 GARIN5A GALK1 CEACAM6 MRPS28 SLCO2B1 MBNL1 COA3 C1QTNF6 LIAS BCL2L1 ANXA5 SCP2 FASTK COL4A1 APLN STK32B PTMS IGF2R TAGLN TMPO JKAMP FDFT1 MMP15 AKR1A1 ORMDL2 PDIA3 SLC29A3 CD320 PAPSS2 ABHD10 IGFBP7 PTGR3 COMMD10 UBAC2 PUF60 PPP3CA IMMP2L IMPDH1 ATP6V1A TRPV1 SLC67A1 PDCD4 PIP4K2A PDPR NAGPA ZMPSTE24 FUS PDGFD DYNC1I2 DENND5B SNX8 PYGL ORAI2 CCDC6 NDUFB6 TTC3 PRDX4 CPEB1 ROPN1L AAAS ANXA7 MTX1 HECW1 NCOR1 PTPN13 AHNAK CYB5R3 REEP1 COA1 MITF COXFA4 SEMA3C IMPA2 PRTFDC1 RAB13 APBB1IP SLC35E2B KLC1 LRRC41 DKC1 SLC27A2 TMEM219 ANXA9 ATP6AP2 DCAF13 EEFSEC PIGQ CACNG4 MRPL42 TXNL4A ATPSCKMT TCN2 RALB BLTP2 COL4A2 MTG1 FAN1 SNAP47 PDLIM5 SNRNP25 PGRMC1 CD81 UPK3B PGM1 OGDH TPM2 TNS3 SLC25A1 B3GNT3 RBFA MXRA7 IGSF10 RPS14 PDLIM7 GALNT5 STK33 CMPK1 FGF1 SUSD5 TOMM40 PRPS1 PON3 NRGN DBNDD1 SPCS1 TM9SF3 ANKRD52 EHD1 NCALD GNE ABHD11 SNRPD3 MRPL41 YWHAH GPR107 PSPH GSS IGFBPL1 CLTB SLC23A1 WDR4 RBBP7 AKR1C3 ADRA1B PBK NMNAT1 MAN2B2 SSTR5 QPCT HGSNAT KCNN4 PRKCSH FLII SEC14L4 ENPP1 G6PD MINK1 RAB7A SPINT2 KCNAB2 B9D2 CORO1C MCOLN3 PDHA1 MGAM PCBP2 LTBP1 TBCD CMAS CTSF ABCG2 TXN SDC3 P4HTM SH3GLB2 PIK3R3 ALKBH6 SLC25A4 GSTK1 SMARCD2 SETD7 PDAP1 IFT25 ADPGK MAP3K6 OCRL TEX261 SURF1 NUP210 EHD2 MEIS3 COXFA4L2 NT5DC1 TEX2 AGTRAP BCAM TIMP1 PCYT2 RXRA PIGN ELAC1 AQP11 COX7B WLS MRPL43 TES DECR1 HIBCH TMEM245 CRAT SLC19A1 PSMD1 SCEL TUBB2A C1orf115 TEAD1 SLC6A20 TOMM6 NPR1 DCTN1 PACS1 SYBU ITGB5 RNPEP MB AVEN ASCC2 DCAKD PCBD1 NAGK SEL1L RAB5B MTHFD1 SYNGR4 CACNA1H MIEN1 PODXL2 SLC39A6 DDAH1 CALM2 KRT4 LRPAP1 SCAMP2 SEC11C RBM3 GSTM4 POMGNT1 NRXN3 CTTN UMPS ANXA11 LRIG1 BZW2 NDUFAF2 PLS1 SIAE PRCP MORC4 LITAF BPHL CALD1 SCARA5 EML1 RAC1 MYL12B NAAA RPL12 TMEM218 ADH1C RPP40 LMNB1 PSMD10 MPDU1 GINS1 SDHA EFR3B SFRP4 AARS1 SUCLG2 PRKAG1 CELSR2 AGMO CASP6 IFT27 CNTNAP3 NT5C3B OTUB1 NOMO3 GRB2 NPTN ITPK1 TNFRSF11B PCDHAC1 CCT6A ACADM DYNLRB1 ATP11A PGM2 CLN6 CSF2RA DEPTOR GJB1 PCCA GDI2 PSG1 AKT1 ZER1 YIPF1 UCHL1 USP48 SLAIN1 TMED10 KRABD4 ANO10 FBL LYNX1 TSEN54 TUBB UQCR10 CINP DDX1 POLR3D PHKB FASN HOGA1 KLHL7 ZNF43 KLRG2 FGL1 SH3TC2 CYP4F2 CCM2 PTGFRN SDC1 MRPS9 NOTCH3 TMEM256 GNPTG OBSL1 ACLY AGR2 ARRB2 NAP1L4 SLC12A2 GEMIN7 LAMB2 CHPF CHCHD10 ACP1 HMGCR RALY ZDHHC3 SRPRB HLTF SLIT3 WDR13 PTDSS1 RNPEPL1 UHRF1 RPS19 LRRC8B STK39 MRPS12 MGAT5 CARHSP1 NUDT18 PCTP ALDH5A1 KRT20 NCAPD2 ADAMTS12 ATP9A AP1M2 PCDHGC3 CA12 COG2 FLRT2 SURF2 AHSA1 RRM2 IPO8 NRP2 FAM120A CLCC1 DDX56 RSPH3 NEBL B4GALT2 PAICS MAP1B JAG2 GTF2I BLVRA PTPRF CBS USP5 MAP4 CMBL GOLM1 DENND11 ANTXR1 SCGN ECI2 NES CNNM1 RNF187 PIGV CAPN5 TECR RPL9 SVEP1 EFR3A HFE ABCF2 AHCYL1 LAS1L RPS18 CD151 PACSIN2 SLC16A1 SHARPIN HSPA8 TPMT IPO4 MRC2 SHISA4 LGALS3 SF3A1 NYNRIN SEL1L3 PDHB FASTKD5 P2RY6 CIDEC TTLL7 OPA3 AP2S1 SPA17 CLSTN2 PARD3B SLC10A3 RRP1 CTPS1 VAMP3 SND1 SMARCC1 MPZ DHTKD1 PRXL2B CACNA2D1 SSX2IP MKS1 RAB5C PLS3 MRPL16 IQSEC2 ELOVL2 FKBP9 ANK3 HARS1 RPA1 CELSR1 LOXL4 TP53 MYO5C GNAS RCC2 NLRP2 MARCKSL1 KIAA1549 MGST1 TMTC3 SLC16A5 CAP2 KDELR1 B3GAT3 ADAM9 FAM114A1 XPNPEP3 LAMC3 B3GALT5 TMEM185A CPNE3 POLR3K ST13 IGSF3 RTN4RL1 PKP2 FTL MRPS23 NDUFA1 MRPS18B CDH17 RPL35 GNB5 CLCN7 PTPRN2 LGALS1 DOCK9 CLYBL TMEM164 HMGCS1 GLG1 B9D1 TSPAN18 SLC47A1 NPLOC4 VDAC3 NAA40 MRPS21 SLC12A9 IDH3G PHYH GALNT14 SLC9A2 SCPEP1 CTC1 CDH16 FOXRED2 TAPBP EEF1D NUDT14 PFN1 TMEM14C NUCB2 GJB4 SEC22B MRPL38 IDH1 SPATS2L CROT RHOBTB1 INPP4A CAV1 RAB1B SPNS1 SPP1 CBX3 LRRC28 TMEM230 CNTNAP3B PRNP IQCE RARS2 SCRN1 SEC23A CNOT11 WWP1 ATP1B3 PFKP LARP1 TOP1MT MYO1B CPNE1 VPS33A LRPPRC OAZ1 PFKM ARFIP1 PRKAR1A MTCH2 GNAI2 NCOA2 WDR18 EZR SMIM14 PPP5C ARF3 RRP1B ERGIC1 NDFIP1 ELOVL5 LDHD CLN3 PSEN2 SPCS3 SLC25A3 ALPK2 HEXA ACTG1 ITGB6 DLG5 SERPINA6 MSRA UBIAD1 APRT PSME2 BRF1 FERMT1 AURKAIP1 P4HB SMC1A TTC9 TPM4 KRT19 ARPC4 HDAC1 CYP2S1 COL28A1 PLEKHG6 ZNHIT1 NICN1 ACAD8 TMEM184B SYNGR2 ACTR1B TLCD1 DRC8 ORC3 ROCK2 ZFAND6 NADK POLR2G MPZL1 FPGS FAABTP TDP1 CTSD CEP41 ROGDI SLC28A2 CTNNA1 TPD52L1 PPIC FAM149A DGKA NTAN1 FFAR4 PCBD2 GET3 MACF1 ETV4 FLOT2 PSMD5 MAPK3 PROC GALNT1 TMEM132A TMEM182 PITPNM1 LEPROT PLD5 SPATA18 ADAM23 LGR4 RDX GCLC CGN SSR3 SLC39A14 ANAPC11 NDFIP2 MED16 KEAP1 MAN2B1 ITM2B SHISA5 SLC48A1 LAMTOR2 PFKL TTYH3 NDUFA10 SDHAF2 COX6A1 ATP6AP1 SORBS3 EPHX2 RPGRIP1L UBA1 GALNT18 RABEP2 MFSD11 RUFY1 PSMA7 ZBED1 DOK4 AP1S1 AIP PRPF6 CDC42EP1 TRPT1 GPC1 GFUS TMEM255A FLOT1 TIMP2 COL4A4 CCND1 HYOU1 TMEM54 EEF2K SH3GL1 SMARCC2 SLCO3A1 FABP5 ACAT2 BEND6 KCTD1

Column: Table_2.XLSX-Sheet1-Unnamed_7
Genes (897): HSPA1L KDM5C STRN4 CCDC28B TRIM59 ZNF225 TCF7L2 PHLPP2 NUP210L LARP6 IFIH1 CGGBP1 ZNF549 LSM1 PAPOLG LARP1B AP3M1 EPM2AIP1 MAF CACNB1 PIP5K1A SGTA CDK7 ZFP1 TYW5 LDHAL6B MMP13 ZNF512 AFTPH PHKG2 TEX29 SLC25A37 DYNLT3 DCUN1D5 SCAI TUT1 ATP6V1B2 IKZF5 DNAL1 VPS13D ZNF211 ORC4 CCNK NBR1 RBM15 SUCO C6orf120 ICAM1 ADAM21 ZNF331 SAP30 ATXN1L AFG2B IFI27 HELB FAM227A CHAMP1 ZNF17 RBBP6 SNRPA ERI2 ZNF830 TRIM13 MAPK1IP1L IL11 SRP19 ARHGAP15 NUP62 COX19 TNFRSF9 ARL4C SRRM1 THOC2 ASPRV1 MSANTD1 RNF19B BDKRB2 ZNF343 BMS1 COG3 TRIM4 PIM1 INTS6 MB21D2 POLR2M KCNN1 DCP2 ZNF280D IFI6 CLEC4A CAAP1 ZNF468 GNG7 KIAA0232 IGSF1 CNTROB CEP85L TRIM33 ZBED8L ATRX C2orf42 TMEM170A ARL8A PMEPA1 FST PKD1L3 ZNF155 IFIT3 TTC27 BCL9 ZNF518B INO80D METTL2B HOXC10 CASP8 SPI1 ZSCAN9 RC3H1 ZNF711 FOXO3 AKAP17A ZNF547 ZNF776 LRTM2 GATAD1 PRKCG NCF1 HBS1L KLHL3 FOSL2 G2E3 BAMBI DDX5 ZFYVE1 ARID5A GTF3C4 PRRC2C CBR4 ZNF670 TVP23B WFIKKN2 PIBF1 SLC41A2 CEP76 ADAMTSL4 SAMSN1 METTL14 HLA-F PDZD2 SYF2 ZNG1B PINLYP MED30 UBE2W DNAAF1 DGKE ZNF765 SLAMF8 RASGRP1 NUP35 BRD8 NUP98 TRIM26 ZNF44 EIF4A2 ZNF182 CLDND2 UPB1 ZNF226 TCEAL1 C3orf38 KBTBD6 ARMCX5 ZNF629 H1-3 RND3 EMC9 ZNF527 MYH3 ZDHHC17 ZMYND8 VMP1 HECTD2 USP30 DUSP5 NRG4 GRHL1 PPIL4 TRIM22 FUNDC1 EREG VDR KCNN3 PEX2 CCDC43 RELA THUMPD3 GPANK1 TSC1 C2orf66 DACT2 LTB EAF1 NXT2 UPF3B TNF JDP2 ZBTB49 ZBTB37 SYNRG ATAD1 SLC2A5 PPP1R15A EDC3 CLHC1 LPAR6 SLC1A3 SFPQ FER SAT2 ZFP36 ZNF845 SCNN1G NEMF CIRSR TMEM79 NOPCHAP1 OAS2 MRPL35 STAT2 ATXN2 DDTL TUSC1 SRFBP1 TXLNA NAV2 ZSWIM6 ZNF699 BTN2A2 KPNA6 ZBTB5 AMBRA1 GABARAPL2 CLN5 HCLS1 PKN2 ADM2 MTF1 BNIP1 CSF2 TMEM126B DRAM1 YTHDF2 HERC1 MNX1 CLK4 MED7 PRCC TRMT10C PUM1 MGME1 TFIP11 ENKUR H2BC18 ZFP36L2 ZNF383 PPP1R3E APC SPOCK2 RHEBL1 ZCCHC3 ZNF554 GRAMD1C THAP3 RHOBTB2 SNAPC1 TTC23 NOP16 RASSF6 FRMD1 ALKBH1 C1orf52 CRBN KDM2A IL12A SELPLG SLC17A9 H2BC14 SPRED2 SFT2D3 BIRC6 POU5F1 PARP10 SLCO1B1 USP49 VEGFC GIGYF1 HNRNPA1L2 ZSCAN20 RBM39 CXCR4 BAZ2A CEP15 KIAA0586 PRORP ZBED5 ZNF774 ZNF248 GMFB MRPL50 ZBTB6 PNN ZNF169 SPACDR ZNF658 ABTB2 LONRF3 TFE3 ZNF571 CEP350 RAB28 LCORL LGALS8 ZNF22 KANSL1L DACT1 MAFG CLK1 STK40 KCTD10 PDCL ZNF394 RNF185 PTTG1 SAA2 TANK ZXDB NBPF14 ZFYVE27 ZSCAN12 MED26 PTRH2 ALOX12B SART3 ZFP69B RRH SETDB2 ITSN2 PPM1K PYGO1 PFKFB2 UFSP2 CSNK1D CDCA2 GGA3 FAM76B ABCA6 CYP2A6 MCC EML2 N4BP2L2 SOX2 OSM BAG1 IKZF3 SMG8 ZMYM2 DIS3 RC3H2 ZNF597 ZNF227 EAPP ALS2 SLC16A14 ARL14 SERTAD1 IGSF6 ESF1 TRIM38 ZNF256 TAB2 NXPH1 NT5C MAGOH BNC2 CCL27 SAMD9L ZSCAN29 CCDC71L LRRC40 ZKSCAN4 ZNF552 YTHDF1 H3-3B THAP1 MUC6 ESR1 YOD1 CHMP7 ZBTB25 IFITM1 ZNF239 KCTD5 DENND4C PSPC1 COIL BUD13 MAK16 BTG3 UNC50 PTPRR NLRP9 RLIG1 ZCCHC7 LUC7L CREBZF ZNF484 GPIHBP1 ARHGAP12 IFNGR2 ZNF443 PMS2 RBM5 PAN3 TMEM115 FEM1C IRGQ SRSF11 NLK FRS2 GAS2L3 ACOX1 ARHGAP23 SLX4IP H3-5 ZNF614 H2AC25 ANKRD40 TBL1XR1 TPR TAF1 BTN3A1 LRRC49 SIAH2 OASL POM121 PEX13 C19orf44 ACOT12 EGLN1 RBMS3 KLHL20 AXIN1 ZNF250 C16orf96 TPBG UHRF2 EFHC1 R3HCC1L FGFR1OP2 H2BC21 KDM4C DENND1B PPWD1 BTF3L4 PYGM MAX SNAPC4 PHLDA1 TMEM167B PTPN1 NFE2L2 ZNF350 ZC3H13 B4GALT1 UBALD2 ATF2 SASS6 ZNF558 WDR73 DDX24 CHMP5 CC2D1B RRN3 RBM15B ATP6V1G1 NF1 ANKRA2 PRDM11 XRN1 RDH12 ZNF800 VPS13B HYCC2 RIT1 BCL6 GPR156 ADRB2 MED18 TCERG1 RRM2B RIOK2 CREB1 GPATCH11 RALA RNF10 NOL9 ILKAP PLRG1 MIS18A ADNP PGF SPAG9 GGNBP2 APOBEC3F ZNF624 FRG1 SDAD1 ALOXE3 PCGF3 RPS6KB1 ZNF230 ZNF8 GCM1 RBM4 WASL WRAP73 GPR3 ZNF121 GDPGP1 KLF5 EFNB3 RANBP6 TCAP GABARAP RBMS1 TBCA ZNF79 ZNF805 SPATA6L LIF TCP11L2 GPR84 ARL14EP GOLT1B ZNF280A KDM3A USP43 APOL6 NAT10 SERTAD3 GPSM3 AFG2A DIDO1 BHLHE40 HNRNPH1 SLMAP TIAL1 CREB5 HSPA4L H2AJ SAMD8 SRSF5 UBA7 WDR36 TBX6 BHLHE41 MAD2L1BP VRTN PARS2 CD200R1 MXD3 PEX11B SIKE1 LSM14B PPFIA4 SYNGR3 DHRS3 KLHL24 MBTD1 TBC1D23 DNAJC24 FBXO5 PPP1R12B TMEM67 MED27 DENND2C H1-4 CHD9 MTBP WRAP53 YY2 PLEKHM3 FGF12 TMEM107 RBM12 PELO SBNO1 PAXBP1 ARRDC4 CH25H SRSF4 FNBP4 ZSCAN32 IL17RE SIM2 CHMP2B CHN1 SFR1 HAND1 TAF1A MORC3 BBS10 HARS2 DHX38 IL18BP MRC1 POLR1D IMMP1L SLC35B3 PDE12 IFT81 SOCS2 SETD5 TNFRSF10B ORC2 BMF DDX21 AMELX CCNG1 GDAP1 ZNF3 EYA3 UBA6 AMMECR1L GOLGA1 PPIG FBXO38 NEDD4L H2BC26 CDK13 TRAK1 ZSWIM1 COQ6 CCR7 SEPSECS SBF2 UBAP1 USP16 PDRG1 SPHK1 CHD6 ZNF451 C6orf141 TTC24 PDP2 MXD1 SLC6A12 CFL2 PUS3 FBXO11 EFNB1 RASSF1 PIGL NBPF10 VCPIP1 NR4A1 MGARP DDA1 IFFO1 SPRY4 HOXD11 DYNC2I1 DDX10 NR4A2 MSL2 RGS17 ARID4A ACTMAP UBR2 IL12RB2 NKRF ITPKC ATXN7L3B ZNF438 CXCL2 ZNF460 BNIP2 WNT11 MBD6 HELZ MUC4 SMIM7 HAUS3 MYSM1 FICD APOBEC3D IQCB1 CSTF3 ZNF546 ARL13B ZNF223 ZNF234 BRSK1 DHX58 FOXA2 METTL16 RPA4 BORA ANO9 PPM1D BEST2 SLC24A2 SAR1B ARMCX3 LMTK1 TMF1 ANKRD17 ZNF823 ZKSCAN8 BCL11B STYK1 RNMT CCNB1IP1 HAVCR2 PHF21A RNF25 NDE1 CFAP210 ZNF761 NEDD4 IL13 ELF3 JMJD6 ZNF222 TAF1B UTP3 LRATD2 ZNF764 CCAR1 FAM193A CCDC88A HOXC9 RABGGTB IPCEF1 TTC21A PIP4K2C LSM6 UBE2E2 CYB5R4 ZBTB38 CDKN1B GTPBP2 CXCL11 ARID2 ZNF324 RWDD3 MED15 CTDSPL2 COQ10B ANKRD33B PHF5A TULP2 H2AC17 MITD1 TNFRSF1B ELK4 ZNF526 SLC30A7 ZNF26 SMTNL1 PTCD3 MAML1 SPATC1L PLEKHO1 USP21 KRR1 PIM2 VSX2 POU2F1 UBN2 ZCCHC9 MKRN3 NRAS CDC5L ZC3H12D DCUN1D4 SP100 AIMP1 VGF IFRD1 FAF2 ZNF721 FASTKD2 PIAS1 PMPCB ATAT1 TRRAP ATOSB H2BC11 ZNF608 TNFSF13B PRKD3 RCOR3 AVL9 NUAK2 ZNF202 PRKD2 NR6A1 NACAD GPATCH2 ZHX1 PPP4R2 IFI16 NOL10 PGBD4 BCORL1 KCNJ2 JPH3 DDN GPBP1 SAMD4A ZNF184 BCL2A1 CHMP1B PATL1 SP3 RARA MPP4 SLC25A12 ZNF143 PHF11 ZNF101 BBS12 RUMY2 PTX3 GCC2 EXPH5 MED8 SNX16 NFIL3 RAB24 PUM2 CCDC9 STK16 RNF19A ABHD16A NOSTRIN IRF1 DCP1A PLSCR1 ZCCHC14 PNISR SAP30BP SLC26A6 CDK12 FBXL12 TNFAIP1 DNAJC2 TTC32 MFAP1 PLEKHG2 RAB3GAP1 E2F4 FBXO34 HERC5 HNRNPD KBTBD8 FRMD4B UBE2Q1 ZFC3H1 MED9 RAD21 MSANTD4 PABIR1 HMG20A UBE3A TOPORS MBP WWC2 FLT3LG BTN2A1 C9orf57 HOXA3 XCL1 DDR2 ZNF587B TMEM161B KMO MEX3B RSBN1 PPP1R12A FAM124B ISG15 PDP1 NUDCD2 ANKZF1
